Paper: PMC8902297
Source: Rummagene, which extracts columns of genes from supplementary tables. Genes are given as human symbols even where the study used another organism, and not in the table's order.

Column: Table_1.xlsx-updated_sumpplentary_table_1-Gene
Caption: months younger or 6 months older than June 15 of the birth year ( **Supplemental Table 1**)  Click here for additional data file
Genes (87): ADA ADA2 AICDA AIRE ATM BCL11B BTK C2 C3 CARD11 CARD9 CASP10 CASP8 CD19 CD40 CD40LG CD79A CTLA4 CXCR4 CYBA CYBB DCLRE1C DNMT3B DOCK8 ELANE EPG5 FAS FOXN1 FOXP3 GATA2 ICOS IFNGR1 IKBKB IKBKG IL10 IL10RA IL12B IL12RB1 IL2RA IL2RG IL7R IRAK4 IRF2BP2 ITGB2 JAK3 KMT2D KRAS LIG4 LRBA LYST MAGT1 MEFV MTHFD1 NCF1 NCF2 NCF4 NFKB1 NFKB2 NFKBIA NLRP3 PIK3CD PIK3R1 PNP PRKCD RAB27A RAG1 RAG2 SERPING1 SH2D1A SKIC3 SLC7A7 SMARCAL1 SPINK5 STAT1 STAT3 STIM1 STXBP2 TBX1 TLR3 TNFRSF13B TNFRSF1A TNFSF12 TRNT1 UNC13D WAS XIAP ZAP70
